Source: Rummagene, which extracts columns of genes from supplementary tables. Genes are given as human symbols even where the study used another organism, and not in the table's order.

Genes (12): ACVR2B AFF1 AFF4 ANKRD52 FBXW7 HCN3 HLF MEF2D NAV1 NDST1 PCDH10 SCN2B
Column: copd-17-2821.nxml--Patient_Groups
Caption: by the miRNAs differentially represented in plasma EVs between the disease states of interest (**Table 3**)  The Top miRNA-Regulated Genes Targeting miRNAs That Were Identified as Significantly Dysregulated in the Exacerbating and Stable State COPD Cohorts, as Well as GOLD Classified CohortsExacerbating vs stable stateHCN3NAV1NDST1SCN2BANKRD52Genes regulated by significantly over-expressed miRNAsAFF1hsa-miR-374a-5pFBXW7hsa-miR-92b-3pMEF2Dhsa-miR-223-3pAFF4HLFGOLD Severe/ very severe vs GOLD ModerateACVR2BPCDH10

Paper: PMC9642085
